Paper: PMC9889445
Source: Rummagene, which extracts columns of genes from supplementary tables. Genes are given as human symbols even where the study used another organism, and not in the table's order.

Column: 10803_2022_Article_5429.nxml--Child
Caption: regularly conducts ADOS-2 at the Center. The mean score of the ADOS-2 test was 7.3**1**  Children’s characteristics and data on their sessions attended by each child with (P) and without parents (N)C1C2C3C4C5C6C7C8C9C10C11C12C13C14C15C16
Genes (10): C12orf57, C2, C3, C4A, C5, C6, C7, C9, PLAC8, SUPT20H
